Paper: PMC12323912
Gene lists read by software from the paper's tables and supplementary files (Rummagene). Names were converted to human gene symbols, whatever the organism studied; row order is not kept.

Column: medi-104-e43671-s001.xlsx-supplementary_table_S1-gene_outcome
Genes (1154): A1BG AADAC ABAT ABCA1 ABCA13 ABCA6 ABHD2 ABO ACAD11 ACKR1 ACO1 ACOXL ACVR2A ADA ADA2 ADAM12 ADAMTS1 ADAMTS12 ADAMTS18 ADAMTS5 ADAMTS9 ADAMTSL1 ADAMTSL3 ADARB2 ADCYAP1 ADGRB2 ADGRB3 ADGRE3 ADGRL1 ADGRL2 ADGRV1 ADRA1A ADRB1 AEBP2 AFDN AGAP1 AGAP6 AHCYL1 AHNAK AKAP6 AKIRIN2 AMOTL1 AMPD3 AMPH AMY1C ANK1 ANKFN1 ANKRD30B ANKRD33 ANKRD50 ANKRD6 ANKRD62 ANKS3 ANO2 ANTXR2 AP3D1 APBB2 APIP APOC1 APOH ARAP2 ARAP3 ARHGAP42 ARHGEF3 ARID1A ARID1B ARK2N ARMH4 ARPP21 ARSA ASB3 ASGR1 ASIC2 ASNS ASTN1 ATG4C ATOH1 ATP10B ATP1B3 ATP23 ATP2B2 ATP5MJ ATP8B1 ATPSCKMT ATXN2 ATXN7L3B B3GNT2 B4GALNT2 B4GALNT3 B4GALT1 BACE2 BACH2 BAIAP2L1 BANK1 BARD1 BASP1 BBS10 BCAS1 BCAS3 BCAT1 BCKDHB BCL2A1 BCL2L11 BHLHE40 BLID BLK BMAL1 BMP6 BRD1 BRD3 BRINP3 BTBD9 BTC BTNL8 C10orf90 C11orf65 C12orf42 C12orf75 C16orf95 C16orf96 C17orf67 C1orf174 C2CD3 C3 C4orf33 C4orf51 C6orf15 C7orf25 C8A C8orf34 CA12 CA5A CACHD1 CACNA2D3 CADM1 CAMK4 CAND1 CARD10 CARD18 CASP3 CAST CAT CBLN2 CCDC122 CCDC146 CCDC175 CCDC190 CCDC59 CCDC60 CCDC63 CCDC66 CCER1 CCL1 CCL11 CCL13 CCL2 CCL20 CCL21 CCL23 CCL28 CCL3 CCL8 CCND3 CCNG1 CCR2 CCR3 CCR7 CCRL2 CD151 CD244 CD274 CD34 CD40 CD6 CD72 CDC73 CDCP1 CDH11 CDH12 CDH13 CDH18 CDH2 CDH20 CDH8 CDK13 CDYL CDYL2 CECR2 CELSR2 CEMIP CENPC CENPF CEP170 CETP CFAP161 CFAP20DC CFAP299 CFAP61 CFH CGNL1 CGRRF1 CH25H CHD3 CHD7 CHL1 CHLSN CHST9 CIC CIDEA CLEC17A CLEC4M CLK1 CLMN CLSTN2 CLVS1 CMKLR2 CNBD1 CNIH3 CNR1 CNTN1 CNTN4 CNTN6 CNTNAP5 COG5 COL22A1 COL24A1 COL27A1 COL4A4 COLEC10 COLEC12 COMP COPG2 CORIN COX7C COXFA4 CPA6 CPN2 CPNE2 CPVL CREB5 CREM CRNKL1 CRPPA CRYBB2 CSF1 CSGALNACT1 CSMD1 CSNK1A1L CST1 CST5 CTAGE1 CTLA4 CTNNA2 CTNNA3 CTNND2 CTPS1 CTSB CTSL CTSO CUX1 CUX2 CX3CR1 CXADR CXCL1 CXCL5 CXCL8 CXCR4 CXCR5 CYBRD1 CYLC2 CYP24A1 DAB2 DACT2 DARS1 DAZL DCC DCDC2C DCPS DCST2 DCUN1D5 DDX1 DDX18 DENND5B DGKB DHX35 DIPK2A DIRAS2 DISP1 DKK2 DLC1 DLG2 DLG4 DLGAP1 DMRT1 DMRT2 DMRTA1 DNAH14 DNAH8 DNAJC13 DNER DNM3 DOCK8 DOK4 DPP6 DRD1 DSC1 DSCAM DST DTD1 DTWD2 DUS3L DUSP10 DUSP15 DUSP16 DUSP6 DYNC2H1 DYRK2 E2F3 EDIL3 EEF2KMT EEFSEC EFCAB5 EFNB2 EGLN3 EIF2B5 EIF3B EIPR1 ELAVL1 ELAVL2 ELK3 EMP3 ENO4 ENTPD7 EPB41L2 EPHA4 EPHX2 EPSTI1 ERG ERICH4 ESRRB ESRRG ETS1 ETV3 EVA1C EXD3 EXOC2 EXOC6 EYA1 EYS FAM174B FAM241A FAM241B FAM76B FAM78B FANK1 FAS FAT4 FBLN1 FBN3 FBXL17 FBXW10B FCGR3B FCHSD2 FCN1 FERMT1 FGF18 FGF21 FGF23 FGF5 FGF9 FHIP1A FHIT FLACC1 FLI1 FLRT2 FLT3 FNDC3B FOXB1 FOXF1 FOXF2 FRG1 FSTL4 FTH1 FTMT FTO FUT2 FUT3 FUT8 FYCO1 FZD4 GAB4 GABRB3 GADD45G GALC GALNT18 GAP43 GARIN4 GBE1 GCAT GCKR GCNT1 GDI2 GDNF GFRA2 GGNBP2 GGTLC1 GIMAP8 GLIS3 GLRA3 GLT1D1 GOLGA5 GPALPP1 GPAT3 GPC5 GPM6A GPR12 GRAMD1B GRAMD2B GRB10 GREM2 GRHL2 GRID1 GRIK3 GRIP1 GRIP2 GRK5 GRK6 GRM1 GRXCR1 GSTM5 GTPBP4 GUCY1A2 GYPA GYPB GYPC H1-7 HAAO HACD1 HAND2 HAS2 HBG2 HBQ1 HCN1 HDGFL1 HEATR9 HELZ HES1 HGF HGFAC HGSNAT HHEX HIVEP2 HK2 HLA-B HLA-C HLA-DMB HLA-DQA1 HLA-DQB1 HLA-DRA HLA-DRB1 HLA-DRB5 HMCN2 HNF4A HOMER1 HORMAD2 HS3ST3B1 HSF2 HTR1B HTR2A ID2 ID4 IFNA1 IFTAP IGF2BP2 IGFBP3 IGFBP7 IKBKB IL10 IL10RA IL12B IL15RA IL1R2 IL1RN IL26 IL33 IL36R IL38 IL6R IL7 IL7R ING3 ING5 INSL4 INTU IRF2 IRX4 ISCA1 ISX JADE2 JMJD1C KANK2 KAZN KCMF1 KCNB2 KCNC2 KCNJ10 KCNJ15 KCNJ6 KCNMB2 KCNQ1 KCTD1 KCTD12 KCTD6 KDM4C KHDRBS2 KHDRBS3 KIAA0232 KIAA0586 KIF13A KIF1A KIF26B KIF4B KIF6 KIRREL3 KIT KLF15 KLF17 KLF2 KLF6 KLKB1 KNG1 KRT85 KSR2 L2HGDH LAMC3 LARP4 LAX1 LCLAT1 LCORL LDLRAD2 LDLRAD3 LGALS3 LGALS3BP LGR6 LIFR LILRA4 LILRB2 LIMS1 LIN7A LINGO2 LIPI LLGL2 LMAN2 LMO3 LMO4 LNPK LNX2 LPA LPAR3 LPP LRATD1 LRP1B LRPPRC LRRC4C LRRC75A LRRIQ1 LRRK1 LRRN2 LTA4H LTBR LTF LUZP2 LY9 LYZL1 MAB21L3 MACROD2 MAF MAFB MAGI2 MAL2 MAML2 MAN2A1 MAP1LC3B2 MAPDA MAPK8IP3 MARCO MAX MBL2 MBNL1 MCF2L MED10 MED12L MEF2A MEF2C MEF2D MEI4 MEIS1 METAP1 METTL4 MFHAS1 MFNG MFSD1 MGRN1 MICA MICB MINAR1 MKI67 MKRN3 MKX MLXIPL MMP10 MMP13 MMP16 MMP20 MMP27 MMP3 MMP8 MOB3B MOCS1 MOGAT2 MRPL14 MRPL36 MRPL39 MS4A10 MSX2 MTAP MTHFD1L MTHFS MTRF1 MUC22 MYH15 MYH3 MYO16 MYO3B MYO7A MYRIP MYT1L N4BP1 N4BP2 NAALADL2 NABP1 NACA NAF1 NALF1 NAV1 NAV2 NBPF12 NCR1 NDN NDUFA12 NECTIN1 NEDD1 NETO1 NFATC1 NFATC2 NFE2 NFE2L3 NGEF NGF NHERF1 NKAIN2 NLRC4 NLRP2 NLRP6 NOAZFP NOD1 NOL4 NOLC1 NOP56 NOP58 NOTCH4 NPHS2 NPY NRG3 NRXN1 NRXN2 NRXN3 NSMCE2 NT5DC3 NT5E NTMT1 NTRK2 NTRK3 NUB1 NUDT12 NUDT6 NXPE4 NXPH1 OBP2B OBSCN OCEL1 OLFM3 OLIG1 OPCML OPRM1 OR10H5 OR11H4 OR52K2 OR9K2 OSR1 P2RY1 P2RY2 PABPC4L PADI4 PAH PALMD PAPOLA PARD3 PAX7 PBK PBX3 PBX4 PCDH10 PCDH17 PCDH18 PCDH7 PCDH9 PCIF1 PCSK1 PCSK5 PDE4D PDE8A PDHA2 PDHB PDK1 PDX1 PEBP4 PECR PERM1 PEX10 PEX2 PFKFB3 PHB1 PHF14 PID1 PIK3CD PIP4P1 PITX1 PKIG PKN2 PLAC8 PLAUR PLCB4 PLCG2 PLD1 PLD5 PLEC PLEK PLEKHF2 PLEKHG5 PLEKHG6 PLEKHM3 PLG PLLP PLPP1 PLPP3 PLTP PMP22 POC5 POLR1A POLR2F POM121L12 POMGNT2 POMZP3 PON1 POU2AF2 POU3F3 POU5F1 PPARGC1A PPDPFL PPEF2 PPFIA2 PPL PPP1R3B PPP2R5C PPP4R2 PPP4R4 PPP6R2 PRDM13 PRDM14 PRDM16 PRDM4 PRDM5 PRDM8 PRELP PRKAR1B PRKCA PRKCB PRKCE PRKCQ PRKG2 PRKN PRLR PRMT3 PRR15 PRR16 PRR5 PRRC1 PRRX2 PSG9 PSKH1 PSMD3 PSMG1 PSMG2 PTBP2 PTEN PTH2R PTPN1 PTPRD PTPRN2 PTPRS PTPRT PTS PUM3 PXK QTGAL QTMAN RAB28 RAB2A RAB7A RAC1 RAC2 RAD17 RAD18 RAD51AP2 RAD51B RALGAPA2 RANBP3 RANBP3L RAPGEF2 RAPGEF4 RASGEF1B RASGRF1 RASSF2 RBFOX1 RBM17 RBM19 RBMS1 RBPJ RCN1 RCOR3 REEP3 REV3L RGS17 RHBDD2 RHOJ RIC1 RMDN2 RMND5A RMND5B RNASE4 RNF144A RNF144B RNF32 RNF6 RNGTT RNLS ROBO1 ROBO2 ROPN1 ROR2 RPH3A RPH3AL RPL9 RPN1 RPS6KA2 RRAGC RREB1 RSL24D1 RSPO3 RUNX1 RUNX3 S100A7A S100A9 S1PR1 SALL3 SAMD12 SAV1 SBK1 SCARB2 SCFD2 SCG2 SCGB2B2 SCN8A SCTR SCUBE1 SDAD1 SDK1 SEC14L1 SEC24D SEMA3C SEMA4D SEMA6A SENP6 SEPTIN5 SERPINA1 SERTAD2 SETD2 SGCZ SGK1 SGSM1 SGSM2 SH2B3 SH3GL3 SH3PXD2A SHCBP1 SHH SHISA9 SHROOM3 SIRT2 SIX3 SLAIN1 SLAMF1 SLC12A5 SLC16A9 SLC22A4 SLC22A5 SLC24A4 SLC25A24 SLC28A3 SLC29A3 SLC2A6 SLC30A8 SLC34A1 SLC35D2 SLC35H1 SLC37A1 SLC38A2 SLC38A4 SLC39A12 SLC39A13 SLC39A8 SLC40A1 SLC43A2 SLC44A3 SLC46A3 SLC6A6 SLC7A2 SLC9A4 SLC9A9 SLITRK1 SLITRK6 SMAD6 SMAD9 SMIM21 SMOC1 SMTNL2 SNTG1 SNX13 SNX18 SNX21 SNX30 SNX9 SOD3 SORCS1 SORCS2 SORCS3 SOX14 SOX5 SOX6 SP2 SP4 SPATA16 SPATA31D4 SPDYE5 SPI1 SPINK2 SPINK5 SPNS3 SPOCD1 SPPL3 SPRED2 SPRY1 SPTLC1 SPTLC3 ST3GAL3 ST3GAL4 ST6GAL1 ST6GAL2 STAB2 STC1 STIM2 STK3 STK32A STX18 SUFU SULF1 SULF2 SULT1C2 SUMF1 SVIL SYNDIG1 SYNE1 SYNPO2L SYT1 SYT16 TAC3 TAC4 TACR3 TAFA2 TAFA5 TAGLN2 TAGLN3 TAPT1 TBC1D22A TBC1D26 TBC1D3F TBX15 TCERG1L TCF21 TDRD5 TEK TENM2 TENM3 TERT TET2 TEX9 TFAP2C TFCP2L1 TFEC TFF1 TGFA TGFB1 THBS2 TIAM1 TIGD4 TIPRL TLE1 TLE3 TLL1 TLR1 TMC2 TMEM114 TMEM123 TMEM132C TMEM132D TMEM135 TMEM17 TMEM171 TMEM182 TMPO TMPRSS11E TMTC2 TNFRSF10A TNFRSF11B TNFRSF9 TNFSF10 TNFSF11 TNFSF12 TNFSF14 TNFSF8 TNIK TNIP1 TNNT3 TNS3 TNXB TP63 TPCN2 TPRA1 TRAF3 TRAF7 TREML2 TRERF1 TRIB1 TRIB2 TRIM15 TRIM36 TRIM63 TRMO TRPC6 TRPS1 TSHZ2 TSKU TSN TSNARE1 TSPAN11 TSPAN15 TSPAN8 TTC8 TTLL10 TTPAL TUBA3E TXNL4B U2SURP UAP1 UBE2J1 UBE2L3 UBLCP1 UBR3 UBXN2B UFM1 UGGT2 UGT2B11 UGT8 UNC5CL UNC5D USH2A USP10 USP25 USP6NL UVRAG VAV1 VAX2 VGLL4 VPS37C VRK1 VTI1A WAC WDPCP WDR11 WDR7 WDR88 WFDC1 WFDC2 WWC1 WWOX XKR3 XKR4 XPNPEP1 XRCC2 ZBTB16 ZBTB20 ZBTB38 ZBTB7C ZC3H18 ZC3H3 ZEB1 ZFP36L1 ZFP64 ZFPM1 ZFPM2 ZHX2 ZIC2 ZIC4 ZNF263 ZNF304 ZNF333 ZNF407 ZNF423 ZNF462 ZNF484 ZNF497 ZNF516 ZNF519 ZNF532 ZNF569 ZNF608 ZNF624 ZNF704 ZNF80 ZNF804B ZNF837 ZNHIT3 ZSCAN23

Column: medi-104-e43671-s001.xlsx-supplementary_table_S1-exposure
Genes (72): ADA ARTN CASP8 CCL11 CCL13 CCL19 CCL2 CCL20 CCL23 CCL25 CCL28 CCL4 CCL7 CCL8 CD274 CD40LG CD5 CD6 CDCP1 CSF1 CST5 CX3CL1 CXCL1 CXCL10 CXCL11 CXCL5 CXCL6 CXCL9 DNER FGF19 FGF21 FGF23 FGF5 FLT3LG GDNF HGF IFNG IL10 IL10RB IL12B IL13 IL17A IL17C IL18 IL1A IL2 IL20RA IL22RA1 IL2RB IL4 IL5 IL6 IL7 KITLG LIF LIFR MMP10 NRTN NTF3 OSM SIRT2 SLAMF1 STAMBPL1 SULT1A1 TNF TNFRSF11B TNFRSF9 TNFSF10 TNFSF11 TNFSF12 TNFSF14 TSLP
